Gene lists read by software from the paper's tables and supplementary files (Rummagene). Names were converted to human gene symbols, whatever the organism studied; row order is not kept.

Genes (21): TNFSF15, TNFRSF14, NGFR, FAS, TNFRSF4, TNFRSF1A, TNFRSF1B, TNFRSF21, CD40, TNFRSF10D, RELT, TNFRSF12A, TNFRSF11A, TNFSF10, EDA2R, TNFRSF10A, TNFRSF10B, TNFRSF10C, TNFRSF19, LTBR, TNFRSF25
Column: v1.xml-Table_3-Gene_Symbol

Genes (8): HSD11B2, HSD17B1, HSD3B1, CYP11A1, HSD17B2, HSD11B1, HSD3B7, CYP19A1
Column: v1.xml-Table_4-Gene_Symbol

Paper: PMC5554457
